Paper: PMC7969723
Gene lists read by software from the paper's tables and supplementary files (Rummagene). Names were converted to human gene symbols, whatever the organism studied; row order is not kept.

Column: Data_Sheet_1.docx-2-Reference_Gene
Caption: μM 5-carboxy-X-rhodamine (passive references dye) were used. The PCR primer sequences are given in **Supplementary Table 3**  Click here for additional data file
Genes (14): ACTB CCND1 CCND2 CCNE2 CDK4 CDK6 CDKN1A CDKN1C E2F3 E2F5 GAPDH GPBP1 RPL22 SNCA
